Source: Rummagene, which extracts columns of genes from supplementary tables. Genes are given as human symbols even where the study used another organism, and not in the table's order.

Genes (7): CDKN2A, GATA3, KRT5, KRT7, PAX8, TP53, WT1
Column: v1.xml-Table_1-Marker

Paper: PMC13718501
